Gene lists read by software from the paper's tables and supplementary files (Rummagene). Names were converted to human gene symbols, whatever the organism studied; row order is not kept.

Genes (8): TNF, IL10, VEGFA, CXCL5, S100A8, CXCL1, CXCL2, MMP8
Column: ppat.1009773.s008.docx-0-Biomarker; ppat.1009773.s009.docx-0-Biomarker
Caption: with an average percent difference of 11.31%, followed by CXCL1 (5.8%) and CXCL2 (4.82%) (**S4 Table**)  Feature rankings of the ten biomarkers."Avg." is average and "Diff." is difference. In Materials and Methods, the calculation for average % difference is described. To calculate the average difference, the same method is used but instead of averaging over % difference, it is averaged over difference. Average AUC denotes the average AUC of the biomarker panels that contain the biomarker. Average top 5 denotes the average AUC of the five biomarker panels with highest AUC that contain the biomarker and average bottom 5 denotes the average AUC of the five biomarker panels with the least AUC that contain the biomarker.(DOCX)  Click here for additional data file

Paper: PMC8423361
